Paper: PMC9890173
Source: Rummagene, which extracts columns of genes from supplementary tables. Genes are given as human symbols even where the study used another organism, and not in the table's order.

Column: DataSheet_2.xlsx-Sheet1-Gene_Symbol
Caption: lymph nodes. Donor information for both lymph node and lung can be found in **table S2**  Click here for additional data file
Genes (235): A2M, ABI3BP, ADAMTS17, ADAMTS4, ADAMTS5, ADAMTSL1, ADAMTSL3, AEBP1, AGRN, AGT, AMBP, ANGPTL2, ANGPTL6, ANXA1, ANXA11, ANXA2, ANXA4, ANXA6, ANXA7, ASPN, BDNF, BGN, BMP3, BMP5, BMPER, C17orf58, C1QB, C1QC, CCL19, CCL21, CCL28, CD209, CHRDL1, CILP, CILP2, CLEC3B, CLEC9A, COL10A1, COL12A1, COL14A1, COL15A1, COL16A1, COL18A1, COL1A1, COL1A2, COL21A1, COL22A1, COL26A1, COL28A1, COL2A1, COL3A1, COL4A1, COL4A2, COL4A3, COL4A4, COL4A5, COL4A6, COL5A1, COL5A2, COL5A3, COL6A1, COL6A2, COL6A3, COL6A5, COL6A6, COL7A1, COL8A1, COL8A2, CRLF1, CTSB, CTSC, CTSD, CTSF, CTSG, CXCL12, CXCL13, DCN, DHH, DPT, EBI3, ECM1, ECM2, EFEMP1, EFEMP2, EGFL7, EGFL8, ELANE, ELN, EMID1, EMILIN1, EMILIN2, EMILIN3, F13A1, FBLN1, FBLN2, FBLN5, FBN1, FBN2, FBN3, FGA, FGB, FGF23, FGG, FLG2, FMOD, FN1, GDF10, GDF15, HMCN1, HMCN2, HPSE2, HPX, HRG, HSPG2, HTRA1, HTRA3, IGFALS, IGSF10, IL16, IL17D, IL18, INHBB, INHBC, INHBE, ITIH3, ITIH4, ITIH5, KNG1, LAMA1, LAMA2, LAMA3, LAMA4, LAMA5, LAMB1, LAMB2, LAMB3, LAMC1, LAMC2, LEFTY2, LGALS1, LGALS9, LGI4, LMAN1, LOX, LOXL1, LTBP1, LTBP2, LTBP4, LUM, MATN2, MFAP2, MFAP4, MFAP5, MFGE8, MMP12, MMP19, MMP23B, MMP28, MMRN1, MMRN2, MXRA5, NID1, NID2, NPNT, NTNG1, OGN, PCOLCE, PCSK5, PDGFA, PDGFB, PLOD1, PLXND1, PODN, PODNL1, POSTN, PRELP, PRG2, PRG3, PRG4, PRSS1, PRSS12, PZP, RSPO2, RSPO4, S100A11, S100A4, S100A6, S100A7, S100A9, SEMA3B, SEMA3G, SERPINA1, SERPINA3, SERPINA4, SERPINA5, SERPINB9, SERPINC1, SERPIND1, SERPINE2, SERPING1, SERPINH1, SFTPA1, SFTPB, SLPI, SRPX, SRPX2, SVEP1, TGFBI, TGM2, THBS1, THSD4, TIMP3, TINAGL1, TNC, TNFSF10, TNFSF12, TNFSF13, TNXB, VCAN, VEGFB, VTN, VWA1, VWA2, VWF, WNT10A, WNT11, WNT2, WNT2B, WNT3A, WNT4, WNT5B, WNT6, WNT7B, WNT9A, WNT9B

Column: DataSheet_1.docx-3-Genes
Caption: patients who underwent a curative-intent surgical resection, performed at the Erasmus MC in Rotterdam (**Table S1**)  Click here for additional data file
Genes (16): CDH1, COL1A1, COL3A1, FN1, GAPDH, ITGA5, ITGB1, KRT7, LGR5, MMP2, MMP9, PROM1, SNAI1, TIMP1, TIMP2, VIM
